Paper: PMC7440162
Gene lists read by software from the paper's tables and supplementary files (Rummagene). Names were converted to human gene symbols, whatever the organism studied; row order is not kept.

Column: main.nxml--Ligand-Fc
Caption: Within this region, multiple additional PHA predicted PPIs were validated by SPR (Figure 3; **Table 1**)  SPR-Validated apECIA Screen and PHA Predicted PPIsTrkAhLEPaPTPRD+knownPTPRSFGFR3PTPRMPTPRTPVRISLR2DCCDSCAMIL-6RαNEO1PRTGPUNCPUNC e11PD-L1
Genes (19): CD274, ICAM5, IGFBP7, IGFBPL1, IL1RAPL1, IL1RAPL2, LRFN1, LRFN2, LRFN3, LRFN4, LRFN5, LTF, PDCD1LG2, PSG7, PSG9, PTPRF, PTPRS, TIE1, WFIKKN2

Column: main.nxml--Analyte-Fc
Genes (13): CD274, DCC, DSCAM, FGFR3, IGDCC3, ISLR2, NEO1, PRTG, PTPRD, PTPRM, PTPRS, PTPRT, PVR

Column: mmc4.xlsx-Wojtowicz_et_al__DataS4-Prey_UniProt_Name
Caption: See also Figure S1, Figure S2, Figure S3, and **S4**  Data S4. PPIs Observed in Screen, Related to Figures 1, 2, S3, and S4Raw O.D. 650 nm data for all PPIs observed in screen, notation regarding whether PPI was observed in both orientations, and PPI status regarding whether or not the PPI was previously known. Following PubMed and PPI database searches, PPI status is designated as ‘previously reported’ or ‘not found in literature or PPI databases’. ‘Previously reported’ PPIs include PPIs reported in mouse, rat and zebrafish
Genes (84): AXL, BOC, BPI, BTNL8, BTNL9, CADM1, CADM2, CADM4, CD2, CD226, CD300LB, CD300LF, CD33, CD47, CD58, CD70, CD72, CD80, CD86, CNTN1, CNTN5, CTLA4, DCC, DSCAM, EDA, EDAR, FCAMR, FCAR, FCGR1A, FGFR3, FGFR4, FSTL5, HHLA2, ICAM5, ICOSLG, IFNG, IL1R2, IL23A, IL6, IL6R, ISLR2, JAM3, L1CAM, LEP, LEPR, LRFN4, LRIT1, LRIT2, LRRN1, LTA, MAG, MCAM, MOG, MPZL2, MPZL3, MXRA5, NEGR1, NFASC, NPTN, NRG1, NTRK1, NTRK3, OPCML, PDCD1, PIGR, PILRA, PILRB, PROCR, PRTG, PSG4, PSG5, PSG7, PTPRD, PTPRF, PTPRS, PVR, SCN2B, SDK2, TARM1, TIGIT, TNF, TREM2, TYRO3, ZPBP2

Column: mmc4.xlsx-Wojtowicz_et_al__DataS4-Bait_UniProt_Name
Genes (106): AXL, BCAM, BOC, BTNL8, BTNL9, CADM1, CADM2, CADM3, CD2, CD226, CD27, CD28, CD300LG, CD33, CD4, CD58, CD72, CD80, CD86, CNTFR, CNTN1, CNTN4, CRTAM, CTLA4, DCC, DLL1, DLL4, DSCAM, EDA, EDAR, ERBB4, FCAMR, FCAR, FGFR3, FGFR4, FSTL5, GP6, HHLA2, ICAM5, ICOS, IFNG, IL12B, IL6, IL6R, ILDR1, ISLR2, JAM2, JAML, LAIR1, LAIR2, LCN2, LEP, LEPR, LRFN1, LRFN4, LRFN5, LTA, MAG, MCAM, MICA, MILR1, MOG, MPZL2, MPZL3, MUSK, MXRA5, NCAM1, NCAM2, NEGR1, NRCAM, NRG1, NRG2, NTRK3, OPCML, OSCAR, PDCD1, PILRA, PILRB, PRTG, PSG4, PSG5, PSG6, PSG7, PSG9, PTPRD, PTPRF, PTPRK, PTPRM, PTPRS, PTPRT, PVR, ROBO1, ROBO4, SDK2, SIRPA, SIRPD, SIRPG, TARM1, TIE1, TIGIT, TIMD4, TNF, TYRO3, UNC5A, UNC5D, VSIG4

Column: mmc4.xlsx-Wojtowicz_et_al__DataS4-Prey_Common_Name
Genes (119): ADGRA3, AXL, BOC, BPI, BTN1A1, BTN3A1, BTNL8, BTNL9, CADM1, CADM2, CADM4, CD2, CD200, CD200R1, CD226, CD274, CD33, CD47, CD58, CD70, CD72, CD80, CD86, CEACAM21, CEACAM4, CEACAM6, CEACAM8, CNTN1, CNTN5, CTLA4, CXADR, DCC, DSCAM, DSCAML1, EDA, EDAR, FCAMR, FGFR3, FGFR4, FGFRL1, FLT4, FSTL5, HAPLN1, HAVCR1, HHLA2, HLA-B, ICAM5, ICOSLG, IGDCC3, IGFBPL1, IL18BP, IL1RAP, IL1RAPL1, IL1RAPL2, IL23A, IL6, ISLR2, JAM3, KIR2DS4, KIR3DL3, L1CAM, LEPR, LILRA1, LILRA3, LILRA5, LILRB1, LILRB2, LRFN4, LRIT1, LRIT2, LRRN1, LTF, MAG, MCAM, MOG, MPZL2, MPZL3, MXRA5, NCR3, NCR3LG1, NEGR1, NFASC, NOTCH3, NPTN, NRG1, OPCML, PDCD1LG2, PDGFRA, PDGFRB, PIGR, PILRA, PILRB, PROCR, PRTG, PSG4, PSG5, PSG7, PTPRD, PTPRF, PTPRS, PVR, SDK2, SEMA3G, SLAMF6, TARM1, TIGIT, TMIGD2, TNFRSF12A, TNFRSF13C, TNFRSF18, TNFRSF1A, TNFRSF1B, TNFRSF8, TNFSF18, TNFSF8, TREM2, TREML2, TYRO3, ZPBP2

Column: mmc4.xlsx-Wojtowicz_et_al__DataS4-Bait_Common_Name
Genes (163): ADGRA2, ADGRF5, AGER, AXL, BCAM, BOC, BTN3A2, BTN3A3, BTNL8, BTNL9, CADM1, CADM2, CADM3, CD2, CD200, CD200R1, CD200R1L, CD226, CD27, CD274, CD28, CD300LG, CD33, CD4, CD58, CD72, CD80, CD86, CD96, CEACAM1, CEACAM19, CEACAM21, CEACAM4, CEACAM6, CEACAM8, CHL1, CLEC4A, CNTFR, CNTN1, CNTN4, CRTAM, CTLA4, DCC, DLL1, DLL4, DSCAM, EDA, EDAR, ERBB4, FAM187A, FCAMR, FGFR3, FGFR4, FLT4, FSTL5, GP6, HAVCR1, HHLA2, HLA-C, ICAM5, ICOS, IGFBP7, IGFBPL1, IL12B, IL18BP, IL1RAP, IL1RAPL1, IL1RAPL2, IL6, ILDR1, ISLR2, JAM2, JAML, KIR3DL1, KIR3DL3, LAIR1, LAIR2, LCN2, LEPR, LILRA1, LILRA2, LILRA3, LILRA5, LILRA6, LILRB1, LILRB2, LILRB3, LILRB5, LRFN1, LRFN4, LRFN5, LRRC4B, LRRC4C, LTF, MAG, MCAM, MICA, MILR1, MOG, MPZL2, MPZL3, MUSK, MXRA5, NCAM1, NCAM2, NCR3, NCR3LG1, NEGR1, NOTCH3, NRG1, NRG2, OPCML, OSCAR, PDCD1LG2, PDGFRA, PDGFRB, PILRA, PILRB, PRTG, PSG4, PSG5, PSG6, PSG7, PSG9, PTPRD, PTPRF, PTPRK, PTPRM, PTPRS, PTPRT, PVR, ROBO1, ROBO4, SDK2, SEMA3G, SEMA4G, SLAMF1, SLAMF9, SPACA6, TARM1, TIE1, TIGIT, TIMD4, TMEM81, TMIGD2, TNFRSF10B, TNFRSF11B, TNFRSF12A, TNFRSF18, TNFRSF1A, TNFRSF1B, TNFRSF21, TNFRSF4, TNFRSF8, TNFSF13B, TNFSF18, TNFSF8, TNFSF9, TREML2, TYRO3, UNC5A, VSIG4, WFIKKN2

Column: mmc4.xlsx-Wojtowicz_et_al__DataS4-Prey_Gene_Name
Genes (159): ADGRA3, AXL, BOC, BPI, BTN1A1, BTN3A1, BTNL8, BTNL9, CADM1, CADM2, CADM4, CD2, CD200, CD200R1, CD226, CD274, CD300LB, CD300LF, CD33, CD47, CD58, CD70, CD72, CD80, CD86, CEACAM21, CEACAM4, CEACAM6, CEACAM8, CNTN1, CNTN5, CTLA4, CXADR, DCC, DSCAM, DSCAML1, EDA, EDAR, FCAMR, FCAR, FCGR1A, FCGR2A, FCGRT, FGFR3, FGFR4, FGFRL1, FLT4, FSTL5, HAPLN1, HAVCR1, HHLA2, HLA-B, ICAM5, ICOSLG, IFNG, IFNGR1, IGDCC3, IGDCC4, IGFBPL1, IGSF10, IL18BP, IL1R2, IL1RAP, IL1RAPL1, IL1RAPL2, IL23A, IL33R, IL6, IL6R, IL6ST, ISLR2, JAM3, KIR2DS4, KIR3DL3, L1CAM, LEP, LEPR, LILRA1, LILRA3, LILRA5, LILRB1, LILRB2, LRFN4, LRIT1, LRIT2, LRRN1, LRRTM2, LTA, LTF, MAG, MCAM, MFAP3L, MOG, MPIG6B, MPZ, MPZL2, MPZL3, MXRA5, NCR3, NCR3LG1, NECTIN1, NECTIN3, NEGR1, NFASC, NOTCH1, NOTCH3, NPTN, NRG1, NTRK1, NTRK3, OPCML, PDCD1, PDCD1LG2, PDGFRA, PDGFRB, PIGR, PILRA, PILRB, PROCR, PRTG, PSG4, PSG5, PSG7, PTPRD, PTPRF, PTPRS, PVR, SCN2B, SDK2, SEMA3G, SIGLEC14, SIGLEC15, SIGLEC5, SIGLEC7, SIGLEC8, SIGLEC9, SLAMF6, TARM1, TIGIT, TMIGD2, TNF, TNFRSF10C, TNFRSF12A, TNFRSF13C, TNFRSF18, TNFRSF1A, TNFRSF1B, TNFRSF6B, TNFRSF8, TNFRSF9, TNFSF12, TNFSF18, TNFSF4, TNFSF8, TREM2, TREML2, TYRO3, VSTM2L, ZPBP2

Column: mmc4.xlsx-Wojtowicz_et_al__DataS4-Bait_Gene_Name
Genes (202): ADGRA2, ADGRF5, AGER, AXL, BCAM, BOC, BTN3A2, BTN3A3, BTNL8, BTNL9, CADM1, CADM2, CADM3, CD2, CD200, CD200R1, CD200R1L, CD226, CD27, CD274, CD28, CD300LG, CD33, CD4, CD58, CD72, CD80, CD86, CD96, CEACAM1, CEACAM19, CEACAM21, CEACAM4, CEACAM6, CEACAM8, CHL1, CLEC4A, CNTFR, CNTN1, CNTN4, CRTAM, CTLA4, DCC, DLL1, DLL4, DSCAM, EDA, EDAR, ERBB4, FAM187A, FCAMR, FCAR, FCGR3B, FGFR3, FGFR4, FLT4, FSTL5, GP6, HAVCR1, HHLA2, HLA-C, ICAM5, ICOS, IFNG, IFNGR1, IGDCC4, IGFBP7, IGFBPL1, IGSF11, IGSF9B, IL12B, IL18BP, IL1RAP, IL1RAPL1, IL1RAPL2, IL33R, IL6, IL6R, IL6ST, ILDR1, ISLR2, IZUMO1, JAM2, JAML, KIR2DL5A, KIR3DL1, KIR3DL3, LAIR1, LAIR2, LCN2, LEP, LEPR, LILRA1, LILRA2, LILRA3, LILRA5, LILRA6, LILRB1, LILRB2, LILRB3, LILRB5, LRFN1, LRFN4, LRFN5, LRRC4B, LRRC4C, LTA, LTF, MAG, MCAM, MICA, MILR1, MOG, MPIG6B, MPZ, MPZL2, MPZL3, MUSK, MXRA5, NCAM1, NCAM2, NCR3, NCR3LG1, NECTIN1, NECTIN3, NEGR1, NGFR, NOTCH3, NRCAM, NRG1, NRG2, NTRK3, OPCML, OSCAR, PAPLN, PDCD1, PDCD1LG2, PDGFRA, PDGFRB, PILRA, PILRB, PRTG, PSG4, PSG5, PSG6, PSG7, PSG9, PTPRD, PTPRF, PTPRK, PTPRM, PTPRS, PTPRT, PVR, ROBO1, ROBO4, SDK2, SEMA3G, SEMA4G, SIGLEC1, SIGLEC10, SIGLEC14, SIGLEC15, SIGLEC5, SIGLEC6, SIGLEC7, SIGLEC8, SIGLEC9, SIRPA, SIRPB1, SIRPD, SIRPG, SLAMF1, SLAMF9, SPACA6, TARM1, TIE1, TIGIT, TIMD4, TMEM81, TMIGD2, TNF, TNFRSF10B, TNFRSF11B, TNFRSF12A, TNFRSF18, TNFRSF1A, TNFRSF1B, TNFRSF21, TNFRSF4, TNFRSF8, TNFSF12, TNFSF13B, TNFSF18, TNFSF8, TNFSF9, TREML2, TYRO3, UNC5A, UNC5D, VSIG4, WFIKKN2

Column: mmc1.xlsx-ScreenProteinList-Gene_Name_Primary; mmc3.xlsx-ECD-Fc_ECD-5AP_Western_AP_Quant-Gene_Name_Primary
Caption: produced with “bait” and “prey” multimerization domains into cell supernatants (Figures 1A and 1B; **Data S1**)  Data S1. Protein Library for apECIA Screen, Related to Figure 1Information for all 564 proteins in screen including gene name, UniProt entry name, aliases, full-length protein sequence, ECD boundaries and sequence, superfamily, type (secreted, STM, multi-pass TM, and GPI-anchored), and predicted molecular weight of ECD-Fc and ECD-5AP proteins
Genes (524): A1BG, ADGRA2, ADGRA3, ADGRF5, ADGRL4, AGER, ALCAM, AMIGO1, AMIGO2, AMIGO3, AXL, AZGP1, BCAM, BOC, BPI, BSG, BTLA, BTN1A1, BTN2A1, BTN2A2, BTN3A1, BTN3A2, BTN3A3, BTNL2, BTNL3, BTNL8, BTNL9, CADM1, CADM2, CADM3, CADM4, CCL4, CD101, CD160, CD19, CD1A, CD1B, CD1C, CD2, CD200, CD200R1, CD200R1L, CD22, CD226, CD244, CD27, CD274, CD276, CD28, CD300A, CD300C, CD300E, CD300LB, CD300LD, CD300LF, CD300LG, CD33, CD4, CD40, CD40LG, CD47, CD48, CD5, CD58, CD7, CD70, CD72, CD80, CD83, CD84, CD86, CD8A, CD8B, CD8B2, CD96, CDON, CEACAM1, CEACAM16, CEACAM18, CEACAM19, CEACAM20, CEACAM21, CEACAM3, CEACAM4, CEACAM5, CEACAM6, CEACAM7, CEACAM8, CHL1, CLEC4A, CLEC7A, CLMP, CNTFR, CNTN1, CNTN2, CNTN3, CNTN4, CNTN5, CNTN6, CRLF1, CRTAM, CSF1R, CSF3R, CTLA4, CXADR, DCC, DLK1, DLK2, DLL1, DLL3, DLL4, DNER, DSCAM, DSCAML1, EDA, EDA2R, EDAR, EGFL7, EMB, EPCAM, ERBB4, ERMAP, ERN1, ESAM, F11R, FAM187A, FAS, FASLG, FCAMR, FCAR, FCER1A, FCER2, FCGR1A, FCGR2A, FCGR2B, FCGR2C, FCGR3A, FCGR3B, FCGRT, FCMR, FCRL1, FCRL2, FCRL3, FCRL4, FCRL5, FCRL6, FGFR1, FGFR2, FGFR3, FGFR4, FGFRL1, FLT1, FLT3, FLT4, FSTL4, FSTL5, GAS6, GP6, GPA33, HAPLN1, HAPLN2, HAPLN3, HAPLN4, HAVCR1, HAVCR2, HEPACAM, HEPACAM2, HFE, HHLA2, HLA-A, HLA-B, HLA-C, HLA-E, HLA-F, HLA-G, ICAM1, ICAM2, ICAM3, ICAM4, ICAM5, ICOS, ICOSLG, IFNG, IFNGR1, IGDCC3, IGDCC4, IGFBP7, IGFBPL1, IGLON5, IGSF1, IGSF10, IGSF11, IGSF21, IGSF22, IGSF23, IGSF3, IGSF5, IGSF6, IGSF8, IGSF9, IGSF9B, IL11RA, IL12B, IL18BP, IL18R1, IL18RAP, IL1R1, IL1R2, IL1RAP, IL1RAPL1, IL1RAPL2, IL23A, IL33R, IL36R, IL6, IL6R, IL6ST, ILDR1, ILDR2, ISLR, ISLR2, IZUMO1, JAG1, JAG2, JAM2, JAM3, JAML, KAZALD1, KDR, KIR2DL1, KIR2DL2, KIR2DL3, KIR2DL4, KIR2DL5A, KIR2DL5B, KIR2DS1, KIR2DS2, KIR2DS3, KIR2DS4, KIR2DS5, KIR3DL1, KIR3DL2, KIR3DL3, KIR3DS1, KIRREL1, KIRREL2, KIRREL3, KIT, KLRC1, KLRG1, L1CAM, LAG3, LAIR1, LAIR2, LBP, LCN2, LEP, LEPR, LILRA1, LILRA2, LILRA3, LILRA4, LILRA5, LILRA6, LILRB1, LILRB2, LILRB3, LILRB4, LILRB5, LINGO1, LINGO2, LINGO3, LINGO4, LRFN1, LRFN2, LRFN3, LRFN4, LRFN5, LRIG1, LRIG2, LRIG3, LRIT1, LRIT2, LRIT3, LRRC24, LRRC4, LRRC4B, LRRC4C, LRRN1, LRRN2, LRRN3, LRRTM2, LSAMP, LSR, LTA, LTB, LTBR, LTF, LY6G6F, LY9, MADCAM1, MAG, MCAM, MDGA1, MDGA2, MERTK, MFAP3, MFAP3L, MICA, MICB, MILR1, MOG, MPIG6B, MPZ, MPZL1, MPZL2, MPZL3, MR1, MUSK, MXRA5, MXRA8, NCAM1, NCAM2, NCR1, NCR2, NCR3, NCR3LG1, NECTIN1, NECTIN2, NECTIN3, NECTIN4, NEGR1, NEO1, NFAM1, NFASC, NGFR, NOTCH1, NOTCH2, NOTCH2NLA, NOTCH3, NOTCH4, NPHS1, NPTN, NRCAM, NRG1, NRG2, NTM, NTRK1, NTRK2, NTRK3, OPCML, OSCAR, PAPLN, PDCD1, PDCD1LG2, PDGFRA, PDGFRB, PDGFRL, PECAM1, PIGR, PILRA, PILRB, PROCR, PRTG, PSG1, PSG11, PSG2, PSG3, PSG4, PSG5, PSG6, PSG7, PSG8, PSG9, PTGFRN, PTK7, PTPRD, PTPRF, PTPRK, PTPRM, PTPRQ, PTPRS, PTPRT, PTPRU, PVR, PXDN, PXDNL, RAET1E, RAET1G, RAET1L, RELT, ROBO1, ROBO2, ROBO3, ROBO4, ROR1, ROR2, SCN1B, SCN2B, SCN3B, SCN4B, SDK1, SDK2, SELE, SEMA3A, SEMA3B, SEMA3C, SEMA3D, SEMA3E, SEMA3F, SEMA3G, SEMA4A, SEMA4B, SEMA4C, SEMA4D, SEMA4F, SEMA4G, SEMA5A, SEMA5B, SEMA6A, SEMA6B, SEMA6C, SEMA6D, SEMA7A, SIGIRR, SIGLEC1, SIGLEC10, SIGLEC11, SIGLEC12, SIGLEC14, SIGLEC15, SIGLEC16, SIGLEC5, SIGLEC6, SIGLEC7, SIGLEC8, SIGLEC9, SIRPA, SIRPB1, SIRPB2, SIRPD, SIRPG, SLAMF1, SLAMF6, SLAMF7, SLAMF8, SLAMF9, SPACA6, TAPBPL, TARM1, TEK, THY1, TIE1, TIGIT, TIMD4, TMEM25, TMEM81, TMIGD1, TMIGD2, TNF, TNFRSF10A, TNFRSF10B, TNFRSF10C, TNFRSF10D, TNFRSF11A, TNFRSF11B, TNFRSF12A, TNFRSF13B, TNFRSF13C, TNFRSF14, TNFRSF17, TNFRSF18, TNFRSF19, TNFRSF1A, TNFRSF1B, TNFRSF21, TNFRSF25, TNFRSF4, TNFRSF6B, TNFRSF8, TNFRSF9, TNFSF10, TNFSF11, TNFSF12, TNFSF13, TNFSF13B, TNFSF14, TNFSF15, TNFSF18, TNFSF4, TNFSF8, TNFSF9, TREM1, TREM2, TREML1, TREML2, TREML4, TYRO3, ULBP1, ULBP2, ULBP3, UNC5A, UNC5B, UNC5C, UNC5D, VCAM1, VSIG1, VSIG10, VSIG10L, VSIG2, VSIG4, VSIG8, VSIR, VSTM1, VSTM2A, VSTM2B, VSTM2L, VSTM4, VSTM5, VTCN1, WFIKKN1, WFIKKN2, ZPBP, ZPBP2
